Paper: PMC6441508
Source: Rummagene, which extracts columns of genes from supplementary tables. Genes are given as human symbols even where the study used another organism, and not in the table's order.

Column: BMRI2019-6763596.nxml--Gene_symbol
Caption: We identified a new 25-gene expression signature (see Methods) (**Table 2**)  List of genes in the 25-gene expression signatureTNNT1VNN2TRIM7TNFSF9AGR2RPL22L1GNG4KRT23ACSL6TNNC2SHROOM2EPDR1ARID3AKHDRBS3GGT7SHROOM4MLH1NKD1TFCP2L1VAV3RUBCNLASCL2AXIN2PLAGL2PRR15
Genes (25): ACSL6, AGR2, ARID3A, ASCL2, AXIN2, EPDR1, GGT7, GNG4, KHDRBS3, KRT23, MLH1, NKD1, PLAGL2, PRR15, RPL22L1, RUBCNL, SHROOM2, SHROOM4, TFCP2L1, TNFSF9, TNNC2, TNNT1, TRIM7, VAV3, VNN2
